Paper: PMC7830943
Gene lists read by software from the paper's tables and supplementary files (Rummagene). Names were converted to human gene symbols, whatever the organism studied; row order is not kept.

Column: biomedicines-09-00086.nxml--Target_Protein
Caption: particular, have generated novel insights into the etiology and pathophysiology of hepatic insulin resistance (**Table 3**)  Knockout mice models of hepatic insulin resistanceOB-RLeptinIDEIRIRS1IRS2PI3K catalytic subunit p110-αPI3K catalytic subunit p110-βPDK1AKT2FoxO1RictorCEACAM1
Genes (8): INSR, PDK1, IDE, IRS1, AKT2, IRS2, CEACAM1, LEPR
